Paper: PMC11078811
Gene lists read by software from the paper's tables and supplementary files (Rummagene). Names were converted to human gene symbols, whatever the organism studied; row order is not kept.

Column: 439_2023_Article_2560.nxml-Table_1-HGNC_Symbol
Genes (148): ACTB ACTL6B ADNP AICDA AIRE ARID1A ARID1B ARID2 ASH1L ASXL1 ASXL2 ASXL3 ATM ATN1 ATR ATRX BAP1 BCOR BCORL1 BPTF BRCA1 BRCA2 BRPF1 BRWD3 CDC6 CDC73 CHD1 CHD2 CHD3 CHD4 CHD7 CHUK CRB2 CREBBP CSNK2A1 CTBP1 CTCF CUL3 CUL4B DDB1 DNMT1 DNMT3A DNMT3B DPF2 EED EHMT1 ELP1 EP300 ERCC6 EXOSC2 EYA1 EZH2 FOXP1 FOXP2 FOXP3 GATAD2B HCFC1 HDAC4 HDAC8 HELLS HUWE1 KANSL1 KAT5 KAT6A KAT6B KAT8 KDM1A KDM3B KDM4B KDM5B KDM5C KDM6A KDM6B KMT2A KMT2C KMT2D KMT2E KMT5B LAS1L LBR MAP3K7 MBD5 MECP2 MEN1 MSH6 MSL3 MYSM1 NBN NEK9 NIPBL NSD1 NSD2 OGT PADI3 PCGF2 PCNA PHF21A PHF8 PHIP POGZ PPP2CA PRKAG2 PRKCD PRMT7 RAD51 RAG1 RAG2 RAI1 RLIM RNF168 RNF2 RPS6KA3 SATB1 SATB2 SET SETD1A SETD1B SETD2 SETD5 SIN3A SMARCA2 SMARCA4 SMARCAD1 SMARCB1 SMARCC2 SMARCD1 SMARCE1 SNAI2 SPOP SRCAP SUPT16H SUZ12 TAF1 TAF2 TAF6 TBL1XR1 TET3 TLK2 TP53 TRRAP UBE2A USP7 VDR VRK1 WAC YY1 ZMYND11 ZNF711
